Paper: PMC6335718
Source: Rummagene, which extracts columns of genes from supplementary tables. Genes are given as human symbols even where the study used another organism, and not in the table's order.

Column: DM2019-3736198.nxml--Symbol
Caption: a statistically significant factor in establishing the regression model of brachydactylia and gene expression (**Table 10**)  Multiple logistic regression analysis in brachydactylia and differentially expressed genesATRCSGALNACTCTSCFZD1GDF5SLC14A1SSBP1TNFSF11
Genes (37): STRADB, KRR1, CYB5R3, F11R, CACNG6, ANAPC1, CTSC, HBA2, BIRC3, COL1A1, TNFSF11, FKBP9, ACSL6, EYA4, FEM1A, ATR, ABI3BP, PDE8B, FGFR1OP2, BCAT1, ODAD4, ERH, FBXO15, ZIC5, SSBP1, GDF5, CD3G, GLRX5, RMND5A, SPATA22, FZD1, CSGALNACT1, DMD, SLC14A1, OPTN, SRARP, SIGLEC8

Column: DM2019-3736198.nxml--Gene_name
Genes (8): COL1A1, CTSC, ATR, GDF5, FZD1, TNFSF11, SSBP1, SLC14A1

Column: DM2019-3736198.nxml--Gene
Genes (7): CTSC, TNFSF11, FZD1, SSBP1, GDF5, SLC14A1, ATR
